Paper: PMC9668831
Gene lists read by software from the paper's tables and supplementary files (Rummagene). Names were converted to human gene symbols, whatever the organism studied; row order is not kept.

Column: 41598_2022_Article_22457.nxml--Symbol
Caption: PC2 demonstrated a positive regression coefficient between sepsis and sepsis-AKI (Fig. 1B,C). In total, **3**  Relative plasma levels of proteins extracted by principal component analysisADGRG1ATP6AP2BAMBIBANK1BIDBTCCA12CA14CALCACALRCLEC1ADSG4EGFL7ENAHENTPD6FABP9FESFGRFOSBFOXO1INPPL1KIM1LAT2LTA4HMAEAMAP4K5MVKNBNNOS3NPPCNUB1NUCB2PDGFCPGFPON2PRKAB1PRKRAPTK7PTPRJPVALBPXNRARRES1RASSF2RRM2BSERPINA9ST3GAL1STX8TIGARTMPRSS15TNNI3TOP2BVEGFCYES1
Genes (53): ADGRG1, ATP6AP2, BAMBI, BANK1, BID, BTC, CA12, CA14, CALCA, CALR, CLEC1A, DSG4, EGFL7, ENAH, ENTPD6, FABP9, FES, FGR, FOSB, FOXO1, HAVCR1, INPPL1, LAT2, LTA4H, MAEA, MAP4K5, MVK, NBN, NOS3, NPPC, NUB1, NUCB2, PDGFC, PGF, PON2, PRKAB1, PRKRA, PTK7, PTPRJ, PVALB, PXN, RARRES1, RASSF2, RRM2B, SERPINA9, ST3GAL1, STX8, TIGAR, TMPRSS15, TNNI3, TOP2B, VEGFC, YES1
